Gene lists read by software from the paper's tables and supplementary files (Rummagene). Names were converted to human gene symbols, whatever the organism studied; row order is not kept.

Genes (6): ATF6 CNGA3 CNGB3 GNAT2 PDE6C PDE6H
Column: yjbm_90_4_543.nxml--Gene
Caption: recessive mutations affect genes of the cone phototransduction cascade, CNGA3, CNGB3, GNAT2, PDE6H, PDE6C, (**Table 1**)  Summary of the genes known to cause achromatopsiaCNGB3CNGA3GNAT2PDE6CPDE6HATF6

Paper: PMC5733843
